Paper: PMC9858204
Gene lists read by software from the paper's tables and supplementary files (Rummagene). Names were converted to human gene symbols, whatever the organism studied; row order is not kept.

Column: DataSheet1.xlsx-Supplementary_Table_1-Supplementary_Table_1_Differential_expressed_genes_from_primary_versus_recurrent_GBM
Caption: Click here for additional data file
Genes (354): A2ML1 ABHD12B ABHD2 ACVR2A ADAD2 ADAM32 ADAMTS6 ADAP1 ADGRB3 ADGRL3 ADRA2C AGTPBP1 AKR1E2 AKT3 ALKAL2 ANKAR ANKIB1 ANKK1 ANKRD12 ANO2 APLF AQP3 ARHGDIG ASB3 ASIC4 ASPDH ASXL3 ATE1 ATP9B ATRNL1 AVIL BACH1 BARD1 BBS9 BBX BOK BRAF BTBD17 C1orf87 CABP1 CACNG1 CALB2 CALY CAPN12 CAPN3 CCDC126 CCDC178 CCDC7 CCL17 CCL18 CCL27 CCL3 CCL3L1 CCL3L3 CCL8 CDK14 CDKN1C CDYL CDYL2 CEP128 CEP70 CEP85L CFAP161 CFD CHADL CHD2 CHD6 CHD9 CIMIP2A CLDN11 CLEC2L CNDP1 CNTF COL14A1 COL20A1 COL8A1 COLEC12 CPLX1 CPNE6 CRYGD CRYM CSNK1G3 CXCL12 CYP27B1 DACH1 DBNDD2 DCHS2 DCP2 DGKB DNA2 DNAH14 DNAI4 EEF1A2 EGR4 EMP1 ERC1 EVI5 EXOC6B FA2H FAM114A2 FAM131C FAM169A FAT3 FBN3 FBXO2 FBXW7 FCGR2B FER FGD4 FGFR2 FGGY FOCAD FOXH1 FOXP2 FXYD4 FXYD7 GABRD GALR3 GJB1 GJC2 GLCCI1 GLI1 GNG13 GNG3 GREB1L GREM1 GRID2 GRIN1 GRIP1 GRM5 GTF2A1L H1-2 H1-4 H2AC11 H2AC13 H2AC16 H2AC17 H2AC18 H2AC19 H2AC20 H2AC6 H2AC7 H2AC8 H2BC11 H2BC12 H2BC15 H2BC17 H2BC18 H2BC21 H2BC26 H2BC5 H2BC9 H3-7 H3C10 H3C13 H3C14 H3C15 H3C4 H3C6 H4C1 H4C11 H4C14 H4C15 H4C16 H4C2 H4C3 H4C5 H4C8 H4C9 HAPLN2 HBA1 HBG2 HBQ1 HCN2 HHATL HIPK3 HOMER1 HPCA HS3ST2 HYCC1 HYDIN KATNAL1 KCNA1 KISS1 KLHL24 KLK6 KLRC2 KLRC4-KLRK1 KRT17 KRT18 LARP4 LARP6 LCLAT1 LDB3 LDLRAD2 LDLRAD3 LGI3 LHPP LIF LIFR LRGUK LUZP2 LY6G6D MAG MAGI2 MAL MBP METTL25 MGA MIB1 MICAL2 MKLN1 MMP9 MOG MRC1 MTPN MYRFL NECTIN3 NINJ2 NKX6-2 NLGN1 NOL4 NPM2 NQO1 NRGN NSD2 OMA1 OPHN1 OR2I1 OTP PAPPA2 PCDHAC1 PCDHGA8 PCDHGB6 PCMTD1 PCNX2 PCP4L1 PDYN PGPEP1 PHC3 PLEKHM3 PLN PLPP2 PMFBP1 PNMT PPP1R14A PPP1R1B PPP4R1 PRAME PRELID2 PRG2 PRR18 PRSS3 PSD3 PTER PTGDS PTK2 PVALB PYDC1 QRICH1 RAB40B RANBP17 RARS1 RBFOX3 RBM33 RBP7 RDH16 RELL1 RERE RHBDD1 RICTOR RIMS1 RIMS2 RNASE1 RNF224 RREB1 RUNX3 S100A1 SATB2 SCLT1 SCN1B SELENOP SETBP1 SFMBT2 SFN SHPRH SLC16A10 SLC22A3 SLC25A16 SLC39A12 SLC41A2 SLC45A4 SLC8A1 SNAI2 SNCB SNCG SOX5 SOX6 SPATA6 SRBD1 SST SYN1 SYNDIG1L SYNGR4 TAC4 TANGO6 TASP1 TBC1D31 TBCEL TBX19 TBX5 TENM3 TERT TF TGFBR3L TLCD4 TLL2 TMEM125 TMEM151A TMEM278 TMEM61 TMPRSS9 TNNT1 TNR TPD52L1 TPSAB1 TRPS1 TSPAN8 TTLL6 TUB TUBA4A UBAP2 VSNL1 VSTM1 VSTM2L VWA8 WDR49 WDR7 YY1AP1 ZBTB20 ZFPM2 ZFX ZFY ZKSCAN1 ZNF124 ZNF148 ZNF236 ZNF292 ZNF460 ZNF483 ZNF562 ZNF609 ZNF823 ZNF827

Column: DataSheet1.xlsx-Supplementary_Table_2-Supplementary_Table_2_Potential_oncogenes_from_TCGA_dataset_RNA-Seq
Caption: Click here for additional data file
Genes (754): ABCB5 ACADVL ACAP1 ACCS ACHE ACOT7 ACTB ACTR3C ADA2 ADAM33 ADAM8 ADAMTS14 ADAMTSL4 ADCK2 ADGRD1 ADORA1 ADSS1 AEBP1 AFP AGBL4 AGTR1 AHNAK2 ALDH3B1 ALDOA ALPL ALX3 ANG ANKEF1 ANKH ANKK1 ANKRD33 ANO9 AP3S1 AP5Z1 AQP9 ARG1 ARHGAP30 ARHGAP4 ARHGAP45 ARHGDIA ARID3A ARID5A ARMC10 ARPC1B ARSL ASGR2 ASPHD1 ATG9B ATP1B3 ATP6V0C ATP6V1B2 AVPR1A B3GAT3 B3GNT7 B4GALT7 BAIAP2L1 BANK1 BCAP31 BDKRB2 BET1 BET1L BHLHA15 BICDL1 BICDL2 BLVRA BMP1 BNC2 BPI BRI3BP BSCL2 BUD23 C10orf67 C1R C1RL C1S C4BPB C7orf25 CABYR CALHM2 CALHM6 CALML6 CAMK4 CAPN8 CARD16 CARD19 CARD9 CASP4 CATSPER1 CAVIN1 CCDC152 CCDC3 CCDC74A CCDC8 CCDC9B CCL18 CCL2 CCL27 CCL8 CCM2 CCNP CCR10 CCR7 CCR8 CD163 CD180 CD248 CD5 CD7 CD70 CD81 CD83 CDC42EP2 CDH6 CDHR2 CDKN1A CEACAM4 CELF6 CEMIP CEMIP2 CES1 CGB7 CHAC1 CHI3L1 CHI3L2 CHPF2 CHRAC1 CHRNA2 CHST2 CIDEB CIITA CLDN7 CLEC18B CLEC7A CLN6 CLSTN3 CNPY1 COL1A1 COL1A2 COL24A1 COL5A1 COL5A3 COL6A1 COLEC10 CORO2A CORO6 CORO7 COX6B2 CPNE8 CPPED1 CPQ CRACR2A CRACR2B CREG2 CRELD1 CRTAM CRYGN CTAGE6 CTDP1 CTSB CTSD CTSL CTSZ CXCL5 CXCR3 CYGB CYP27B1 CYP3A5 CYREN DAGLB DAZAP1 DBNL DCSTAMP DDIT4L DERL3 DES DHH DHRS11 DHRS13 DKK3 DNAJA4 DNAJC30 DNASE1L1 DNASE2 DOK2 DOK3 DPH1 DRC1 DRC11 DRG2 DTX2 DUS1L DUSP5 DUSP6 DYRK3 EFNB2 EGFLAM EGLN2 ELF3 ELF5 ELOVL3 EMP2 ENTHD1 EOGT EPHB2 EPHB6 EPS8L2 ETNK2 EXOC3L2 F11R F2RL2 FAH FAM110C FAM167B FAM20A FAM241A FAM43B FAM86B2 FATE1 FBLN1 FBP1 FBXO39 FCGR2B FCGR2C FCMR FCN3 FER1L5 FERMT3 FES FGR FKBP11 FKBP9 FLNC FLOT2 FMNL1 FN1 FNDC3B FNDC4 FOSL1 FOXP3 FRMD6 FSTL3 FUCA1 FXYD5 FZD1 FZD8 G0S2 G6PC3 GABRA4 GABRD GAL3ST2 GALE GALNT11 GALNT12 GAP43 GAPT GAS6 GATA3 GBGT1 GCHFR GCKR GGA2 GHDC GJB2 GJD3 GLS2 GNA15 GNPTG GOLT1A GPAA1 GPBAR1 GPR132 GPR153 GPR157 GPR35 GPRC5A GPRIN1 GPX2 GRIA1 GRK1 GRK6 GRN GSDMD GUCA1A GUCY2C GXYLT2 H2AJ H3C11 H6PD HAL HAS1 HBEGF HDAC7 HEBP1 HES2 HEXB HK3 HOATZ HOXA4 HOXB2 HOXB3 HOXB5 HOXB9 HOXC10 HOXC8 HOXD9 HPCAL1 HRAS HSH2D HSPA5 HSPB1 HTR1B HTR7 HTRA1 HTRA3 IBSP ICAM1 IFFO1 IFI30 IGFBP4 IKBIP IKBKE IL11 IL13RA1 IL1R2 IL27RA IL2RB IL32 IL33R IL4R IMPDH1 INSL3 IRS1 ISG20 ISLR2 ITGB2 ITGB7 ITPKA JAK3 KCNAB2 KCNIP1 KCNK5 KCNN4 KCTD10 KDELR2 KIFC3 KIRREL2 KLF10 KLHL35 KRT80 KRTAP5-1 KSR2 LAIR1 LBH LCK LETM2 LILRA6 LILRB2 LILRB3 LIMK1 LIN7A LINGO4 LITAF LMNTD2 LMO7 LOX LOXL1 LPCAT4 LPO LRCH4 LRPAP1 LRRC25 LRRC61 LRRC71 LRRFIP1 LSP1 LTBR LY96 MALT1 MAMDC2 MAMDC4 MAP1LC3A MAP2K3 MAP3K6 MAP3K9 MARCO MARVELD1 MBD4 MC1R MCTP1 MED10 MED7 MET MGMT MICA MICALL2 MLPH MMP11 MMP9 MNMIP1 MOB3C MOCOS MPO MPZL2 MRAP2 MRPL36 MT1A MT1H MTHFS MTMR14 MTTP MUL1 MXRA5 MXRA8 MYBPC2 MYBPC3 MYBPH MYO15A MYO1C MYO1G NACAD NAGA NAGPA NANS NATD1 NBEAL2 NCF2 NDEL1 NEDD4L NEIL1 NELL1 NEMP2 NFE2 NFKBID NFKBIE NFKBIZ NKX3-1 NKX3-2 NLRP1 NLRP12 NNAT NOCT NOD1 NOD2 NOS3 NPC2 NPR3 NPTX2 NPY2R NRG1 NRP1 NRXN3 NSUN5 NTAN1 NTN3 NTNG1 NUAK2 NXF3 NXPH4 OGFOD3 ONECUT1 OPN1SW OPN3 OR51E1 OS9 OSBPL5 OSCAR OSMR OTULIN P2RX4 P2RY2 P4HA2 P4HB PABPC4L PACSIN1 PAK1 PALM2AKAP2 PAOX PARVB PBX4 PCDHB3 PCOLCE PDE4C PDE6G PDGFA PDZK1IP1 PF4 PF4V1 PFKFB4 PFKL PFN4 PGBD5 PGS1 PHLDA3 PHYKPL PIK3CD PIK3R5 PIM1 PIR PLAUR PLB1 PLCH1 PLEKHN1 PLK2 PLOD1 PLPP5 PLSCR3 PLTP PLXDC1 PLXND1 PMFBP1 PMM2 PMP22 POPDC2 POU3F1 PPM1M PRAME PREB PRKAR1B PRKAR2B PRKRIP1 PRRG3 PRSS16 PRSS36 PRTN3 PTGER2 PTGES PTGIR PTPN18 PTPN22 PTPN7 PTPRN PTPRN2 PUS1 PXDN PXN PYROXD2 QPRT RAB1A RAB24 RAC1 RAET1G RAPGEFL1 RARRES1 RARRES2 RASA3 RASSF1 RASSF7 RCN1 RDM1 REEP4 RELT RETN RFPL1 RFX8 RGS14 RGS17 RGS3 RGS4 RGS7 RHBDD2 RHOD RHOH RILPL2 RIMBP2 RIMBP3 RIOX1 RNF133 RNF19B RORC RPA3 RPL39L RPP25 RPRML RRAD RRBP1 RSBN1L RYR3 S100A12 S1PR4 SAA1 SAA2 SACK1G SARDH SCARA3 SCN1B SCNN1B SCO1 SDC1 SDK1 SELENBP1 SEMA3F SEMA4F SEPHS2 SERPINA1 SERPINA5 SGSH SGSM2 SH2D2A SH2D3C SH3RF2 SH3TC1 SHISA9 SIGLEC10 SIGLEC9 SIL1 SIMC1 SIRPG SIRT3 SLAMF8 SLC10A3 SLC11A1 SLC12A5 SLC12A8 SLC16A13 SLC17A9 SLC25A43 SLC26A4 SLC35A2 SLC35C1 SLC37A2 SLC39A13 SLC39A4 SLC46A1 SLC46A2 SLC4A10 SLC4A3 SLC66A3 SLC6A6 SLC6A7 SLC8B1 SLC9A1 SLFN11 SLIT3 SMAGP SMPD1 SMPD2 SNCB SND1 SOCS1 SOCS3 SOST SP6 SPAG17 SPAG4 SPATA20 SPATA32 SPATS2L SPDYE2 SPIB SPIDR SPTBN5 SQOR SRP19 SRRT SSC4D STARD13 STC1 STEAP3 STK32B STPG1 STX1A SULT4A1 SV2B SVOPL SYN1 TAPBP TAX1BP3 TBC1D10C TCEAL6 TCF19 TCHH TCIRG1 TCOF1 TDRD10 TEC TEN1 TES TFAP2B TFAP2C THBD THEMIS2 TICAM2 TLNRD1 TMEM102 TMEM107 TMEM150B TMEM200B TMEM214 TMEM216 TMEM234 TMEM243 TMEM26 TMEM52 TMEM60 TMEM68 TMEM92 TMPRSS3 TMUB1 TNFAIP2 TNFAIP8 TNFRSF10D TNFRSF11B TNFRSF6B TNFSF12-TNFSF13 TNFSF13 TNFSF14 TNFSF15 TNIP1 TNNC2 TOP3A TOR2A TOR4A TPRG1 TRADD TRAPPC14 TREM1 TREML2 TRPM5 TRPV2 TSHZ2 TSPAN13 TSPAN32 TSPAN4 TUBA4A TULP1 TULP2 TUSC1 TWIST2 TXNDC11 TXNIP UBXN10 ULBP2 UNC13D UPK3A UPP1 UTS2R VASN VDR VENTX VSNL1 VWA1 VWC2L WAS WDR90 WFDC2 WNT16 YBX2 ZC3H12A ZDHHC12 ZDHHC24 ZFR2 ZG16B ZMYND12 ZNF618
